Paper: PMC13593692
Gene lists read by software from the paper's tables and supplementary files (Rummagene). Names were converted to human gene symbols, whatever the organism studied; row order is not kept.

Column: v1.xml-Table_2-CYP_isoforms_human
Genes (8): CYP1A2, CYP2A6, CYP2B6, CYP2C19, CYP2C9, CYP2D6, CYP2E1, CYP3A4
